Paper: PMC4782069
Gene lists read by software from the paper's tables and supplementary files (Rummagene). Names were converted to human gene symbols, whatever the organism studied; row order is not kept.

Column: srep22635.nxml--Gene_name
Caption: Ctrl in figures. Of these, 12 proteins were up-regulated and 10 proteins were down-regulated (**Table 1**)  Identification of differentially expressed proteins in cells treated with H2O2 + B12 (B12) compared with H2O2 alone (Ctrl) using LC-MS/MSMT1FSUMO3AKAP8LPSMG4DHFRPYCR1ALKBH3DUS3LPTBP1APAF1HSP90AB4PMRGBPPRKCSHKHDRBS1NDUFA5ANLNCPSF3LNME2COL5A2TBCELDSPDPM3
Genes (21): AKAP8L ALKBH3 ANLN APAF1 COL5A2 DHFR DPM3 DSP DUS3L INTS11 KHDRBS1 MRGBP MT1F NDUFA5 NME2 PRKCSH PSMG4 PTBP1 PYCR1 SUMO3 TBCEL

Column: srep22635-s2.csv--Unnamed_2
Caption: Supplementary Table S1
Genes (20): AKAP8L ALKBH3 ANLN APAF1 COL5A2 DHFR DPM3 DSP DUS3L INTS11 KHDRBS1 MRGBP MT1F NME2 PRKCSH PSMG4 PTBP1 PYCR1 SUMO3 TBCEL
